Paper: PMC10809641 (part 3 of 5)
Source: Rummagene, which extracts columns of genes from supplementary tables. Genes are given as human symbols even where the study used another organism, and not in the table's order.

Column: DataSheet3.pdf-163-HOMER2
Genes (39): HOMER3 HOMEZ HOOK1 HOOK2 HOOK3 HOPX HORMAD1 HORMAD2 HOXA1 HOXA10 HOXA11 HOXA13 HOXA2 HOXA3 HOXA4 HOXA5 HOXA6 HOXA7 HOXA9 HOXB1 HOXB13 HOXB2 HOXB3 HOXB4 HOXB5 HOXB6 HOXB7 HOXB8 HOXB9 HOXC10 HOXC11 HOXC12 HOXC13 HOXC4 HOXC6 HOXC8 HOXC9 HOXD1 HOXD10

Column: DataSheet3.pdf-164-HOXD11
Genes (40): HOXD12 HOXD13 HOXD3 HOXD4 HOXD8 HOXD9 HP1BP3 HPCA HPCAL1 HPCAL4 HPD HPDL HPGD HPGDS HPN HPR HPRT1 HPS1 HPS3 HPS4 HPS5 HPS6 HPSE HPSE2 HPX HR HRAS HRC HRCT1 HRG HRH1 HRH2 HRH3 HRH4 HRK HRNR PLAAT1 PLAAT2 PLAAT5 RBFOX3

Column: DataSheet3.pdf-165-HS1BP3
Genes (47): HS2ST1 HS3ST1 HS3ST2 HS3ST3A1 HS3ST3B1 HS3ST4 HS3ST5 HS3ST6 HS6ST1 HS6ST2 HS6ST3 HSBP1 HSBP1L1 HSCB HSD11B1 HSD11B1L HSD11B2 HSD17B1 HSD17B11 HSD17B12 HSD17B13 HSD17B14 HSD17B2 HSD17B3 HSD17B4 HSD17B7 HSD17B8 HSD3B1 HSD3B2 HSD3B7 HSDL1 HSDL2 HSF1 HSF2 HSF2BP HSF4 HSF5 HSH2D HSP90AA1 HSP90AB1 HSP90B1 HSPA12A HSPA12B HSPA13 HSPA14 HSPA1A HSPA1B

Column: DataSheet3.pdf-166-HSPA1L
Genes (41): HSPA2 HSPA4 HSPA4L HSPA5 HSPA6 HSPA8 HSPA9 HSPB1 HSPB2 HSPB3 HSPB6 HSPB8 HSPB9 HSPBAP1 HSPBP1 HSPD1 HSPE1 HSPG2 HSPH1 HTATIP2 HTATSF1 HTN3 HTR1A HTR1B HTR1D HTR1E HTR2A HTR2B HTR2C HTR3A HTR3B HTR3C HTR3D HTR3E HTR4 HTR5A HTR6 HTR7 HTRA1 IFT25 LGALSL

Column: DataSheet3.pdf-167-HTRA2
Genes (44): CILK1 HTRA3 HTRA4 HTT HUNK HUS1 HUS1B HUWE1 HVCN1 HYAL1 HYAL2 HYAL3 HYAL4 HYDIN HYI HYKK HYLS1 HYOU1 HYPK IAH1 IAPP IARS1 IARS2 IBSP IBTK ICA1 ICA1L ICAM1 ICAM2 ICAM3 ICAM4 ICAM5 ICE1 ICE2 ICMT ICOS ICOSLG ID1 ID2 ID3 ID4 IDE IDH1 MRPL58

Column: DataSheet3.pdf-168-IDH2
Genes (47): IDH3A IDH3B IDH3G IDI1 IDI2 IDNK IDO1 IDO2 IDS IDUA IER2 IER3 IER3IP1 IER5 IER5L IFFO1 IFFO2 IFI16 IFI27 IFI27L2 IFI30 IFI35 IFI44 IFI44L IFI6 IFIH1 IFIT1 IFIT1B IFIT2 IFIT3 IFIT5 IFITM1 IFITM10 IFITM2 IFITM5 IFNA2 IFNA7 IFNAR2 IFNG IFNGR1 IFNGR2 IFNL4 IFNLR1 IFNW1 IFRD1 IFRD2 LMNTD1

Column: DataSheet3.pdf-169-IFT122
Genes (47): IFT140 IFT172 IFT20 IFT27 IFT43 IFT52 IFT57 IFT74 IFT80 IFT81 IFT88 IGBP1 IGDCC3 IGDCC4 IGF1 IGF1R IGF2 IGF2BP1 IGF2BP2 IGF2BP3 IGF2R IGFALS IGFBP1 IGFBP2 IGFBP3 IGFBP4 IGFBP5 IGFBP6 IGFBP7 IGFBPL1 IGFL1 IGFL2 IGFL3 IGFL4 IGFLR1 IGFN1 IGHMBP2 IGLL5 IGLON5 IGSF1 IGSF10 IGSF11 IGSF21 IGSF22 IGSF3 IGSF5 IGSF6

Column: DataSheet3.pdf-170-IGSF8
Genes (48): ELP1 IGSF9 IGSF9B IHH IK IKBKB IKBKE IKBKG IKZF1 IKZF2 IKZF3 IKZF4 IKZF5 IL10 IL10RA IL10RB IL11 IL12A IL12B IL12RB1 IL12RB2 IL13 IL13RA1 IL13RA2 IL15 IL15RA IL16 IL17C IL17D IL17F IL17RA IL17RB IL17RC IL17RD IL17RE IL17REL IL18 IL18BP IL18R1 IL18RAP IL19 IL1A IL1B IL36B IL36G IL36RN IL37 IL38

Column: DataSheet3.pdf-171-IL1R1
Genes (48): IFNL1 IFNL3 IL1R2 IL1RAP IL1RAPL1 IL1RAPL2 IL1RN IL20 IL20RA IL20RB IL21 IL21R IL22 IL22RA1 IL22RA2 IL23A IL23R IL24 IL26 IL27 IL27RA IL2RA IL2RB IL2RG IL3 IL31RA IL32 IL33 IL33R IL34 IL36A IL36B IL36R IL36RN IL4 IL4I1 IL4R IL5 IL5RA IL6R IL6ST IL7 IL7R IL9 ILDR1 ILDR2 ILF2 ILF3

Column: DataSheet3.pdf-172-ILK
Genes (48): BPNT2 HACL2 ILKAP IMMP1L IMMP2L IMMT IMP3 IMP4 IMPA1 IMPA2 IMPACT IMPDH1 IMPDH2 IMPG1 IMPG2 INA INCA1 INCENP INF2 ING1 ING2 ING3 ING4 ING5 INHBA INHBB INHBE INO80 INO80B INO80C INO80E INPP1 INPP4A INPP4B INPP5A INPP5B INPP5D INPP5E INPP5F INPP5J INPP5K INPPL1 INS INS-IGF2 INSC INSIG1 INSIG2 PATJ

Column: DataSheet3.pdf-173-INSL3
Genes (45): DRC10 DRC11 DRC11L DRC9 INSL5 INSL6 INSM1 INSM2 INSR INSRR INTS1 INTS10 INTS12 INTS2 INTS3 INTS4 INTS5 INTS6 INTS7 INTS8 INTS9 INTU INVS IP6K1 IP6K2 IP6K3 IPCEF1 IPMK IPO11 IPO13 IPO4 IPO5 IPO7 IPO8 IPO9 IPPK IQCB1 IQCC IQCE IQCF1 IQCF2 IQCF3 IQCF5 IQCF6 KLHL27

Column: DataSheet3.pdf-174-IQCH
Genes (48): IQCJ IQCJ-SCHIP1 IQCK IQGAP1 IQGAP2 IQGAP3 IQSEC1 IQSEC2 IQSEC3 IQUB IRAK1 IRAK2 IRAK3 IRAK4 IRF1 IRF2 IRF2BP1 IRF2BP2 IRF2BPL IRF3 IRF4 IRF5 IRF6 IRF7 IRF8 IRF9 IRGC IRGM IRS1 IRS2 IRS4 IRX1 IRX2 IRX3 IRX4 IRX5 IRX6 ISCA1 ISCU ISG15 ISG20 ISG20L2 ISL1 ISL2 ISLR ISLR2 ISM1 ISM2

Column: DataSheet3.pdf-175-ISOC1
Genes (46): CRPPA FAM234A ISOC2 IST1 ISX ISY1 ISYNA1 ITCH ITFG1 ITFG2 ITGA1 ITGA10 ITGA11 ITGA2 ITGA2B ITGA3 ITGA4 ITGA5 ITGA6 ITGA7 ITGA8 ITGA9 ITGAD ITGAE ITGAL ITGAM ITGAV ITGAX ITGB1 ITGB1BP1 ITGB1BP2 ITGB2 ITGB3 ITGB4 ITGB5 ITGB6 ITGB7 ITGB8 ITGBL1 ITIH1 ITIH2 ITIH3 ITIH4 ITIH5 ITIH6 NMRK2

Column: DataSheet3.pdf-176-ITIH6
Genes (46): ITK ITLN1 ITLN2 ITM2A ITM2B ITM2C ITPA ITPK1 ITPKA ITPKB ITPKC ITPR1 ITPR2 ITPR3 ITPRIP ITPRIPL1 ITPRIPL2 ITSN1 ITSN2 IVD IVL IVNS1ABP IWS1 IYD IZUMO1 IZUMO1R IZUMO2 JADE1 JADE2 JADE3 JAG1 JAG2 JAGN1 JAK1 JAK2 JAK3 JAKMIP1 JAKMIP2 JAKMIP3 JAM2 JAM3 JARID2 JAZF1 JCHAIN JDP2 KDM7A

Column: DataSheet3.pdf-177-JKAMP
Genes (44): AJUBA ANOS1 JMJD1C JMJD4 JMJD6 JMJD7 JMJD7-PLA2G4B JMJD8 JMY JOSD1 JOSD2 JPH1 JPH2 JPH3 JPH4 JRK JRKL JSRP1 JTB JUN JUNB JUND JUP KALRN KANK1 KANK2 KANK3 KANK4 KANSL1 KANSL1L KANSL2 KANSL3 KANTR KARS1 KAT2A KAT2B KAT5 KAT6A KAT6B KAT7 KAT8 KATNA1 KATNAL1 KDM8

Column: DataSheet3.pdf-178-KATNAL2
Genes (40): KATNB1 KAZALD1 KAZN KBTBD11 KBTBD12 KBTBD2 KBTBD3 KBTBD4 KBTBD6 KBTBD7 KCMF1 KCNA1 KCNA10 KCNA2 KCNA3 KCNA4 KCNA5 KCNA6 KCNA7 KCNAB1 KCNAB2 KCNAB3 KCNB1 KCNB2 KCNC1 KCNC2 KCNC3 KCNC4 KCND2 KCND3 KCNE1 KCNE3 KCNE4 KCNE5 KCNF1 KCNG1 KCNG2 KCNG3 KLHL40 KLHL41

Column: DataSheet3.pdf-179-KCNG4
Genes (48): KCNH1 KCNH2 KCNH3 KCNH4 KCNH5 KCNH6 KCNH7 KCNH8 KCNIP1 KCNIP2 KCNIP3 KCNIP4 KCNJ1 KCNJ10 KCNJ11 KCNJ12 KCNJ13 KCNJ14 KCNJ15 KCNJ16 KCNJ2 KCNJ3 KCNJ4 KCNJ5 KCNJ6 KCNJ8 KCNJ9 KCNK1 KCNK10 KCNK12 KCNK13 KCNK15 KCNK16 KCNK17 KCNK18 KCNK2 KCNK3 KCNK4 KCNK5 KCNK6 KCNK7 KCNK9 KCNMA1 KCNMB1 KCNMB2 KCNMB3 KCNMB4 KCNN1

Column: DataSheet3.pdf-180-KCNN2
Genes (44): KCNN3 KCNN4 KCNQ1 KCNQ2 KCNQ3 KCNQ4 KCNQ5 KCNRG KCNS1 KCNS2 KCNS3 KCNT1 KCNT2 KCNU1 KCNV1 KCNV2 KCP KCTD1 KCTD10 KCTD11 KCTD12 KCTD13 KCTD14 KCTD15 KCTD16 KCTD17 KCTD18 KCTD19 KCTD2 KCTD20 KCTD21 KCTD3 KCTD4 KCTD5 KCTD6 KCTD7 KCTD8 KCTD9 KDELR1 KDELR2 KDELR3 KDF1 KDM1A KDM1B

Column: DataSheet3.pdf-181-KDM2A
Genes (46): AREL1 BLTP2 CEP170B DELE1 EMC1 GSE1 KDM2B KDM3A KDM3B KDM4A KDM4B KDM4C KDM4D KDM4E KDM5A KDM5B KDM5C KDM6A KDM6B KDM7A KDM8 KDR KDSR KEAP1 KEL KERA KHDC1 KHDC1L KHDC3L KHDRBS1 KHDRBS2 KHDRBS3 KHK KHNYN KHSRP KIAA0040 KIAA0232 KIAA0319 PCLAF PUM3 RUBCN RUBCNL SPIDR SUSD6 TMEM94 WASHC5

Column: DataSheet3.pdf-182-KIAA0319L
Genes (45): AP5Z1 ATG13 ATG14 C2CD5 CEMIP CEP104 CEP162 CRACD CTIF DENND11 ECPAS EFCAB14 GARRE1 ICE1 KATNIP KHDC4 KIAA0408 KIAA0513 KIAA0586 KIAA0753 KIAA0825 KIAA0930 KIAA1143 KIAA1191 KIAA1210 MACF1 MARF1 MATCAP1 MATCAP2 MAU2 MINAR1 MINAR2 MTCL1 MYORG PPP1R26 PRORP SZT2 TESPA1 TMEM131L TRAPPC8 TTI1 UFL1 VWA8 WASHC4 ZSWIM8

Column: DataSheet3.pdf-183-KIAA1211L
Genes (46): ARFGEF3 ATOSB CAMSAP3 CCDC191 CEP295 CEP44 CFAP74 CFAP92 CFAP97 CIP2A ELAPOR1 ELAPOR2 EPG5 FAM234B FOCAD IQCN JCAD KANSL1 KANSL3 KIAA1217 KIAA1328 KIAA1549 KIAA1549L KIAA1586 KIAA1614 KIAA1671 KIAA1755 KIFBP LNPK MAP10 MEAK7 MSANTD4 NHSL3 NWD2 NYAP2 PALD1 RELCH RESF1 RIC1 SANBR SHISAL1 TRMT9B UNC79 UVSSA VIRMA WDR97

Column: DataSheet3.pdf-184-KIAA1908
Genes (48): BRD10 CCAR2 CCDC183 KIAA1958 KIAA2012 KIDINS220 KIF11 KIF12 KIF13A KIF13B KIF14 KIF15 KIF16B KIF17 KIF18A KIF18B KIF19 KIF1A KIF1B KIF1C KIF20B KIF21A KIF21B KIF22 KIF23 KIF24 KIF25 KIF26A KIF26B KIF27 KIF2B KIF2C KIF3A KIF3B KIF3C KIF4A KIF4B KIF5A KIF5B KIF5C KIF6 KIF7 KIF9 KIFAP3 KIFC1 PPP1R18 SLC60A2 USF3

Column: DataSheet3.pdf-185-KIFC2
Genes (45): KIFC3 KIN KIR2DL3 KIR2DL4 KIR3DL2 KIR3DL3 KIRREL1 KIRREL2 KIRREL3 KISS1 KISS1R KIT KITLG KIZ KL KLB KLC1 KLC2 KLC3 KLC4 KLF1 KLF10 KLF11 KLF12 KLF13 KLF14 KLF15 KLF16 KLF17 KLF2 KLF3 KLF5 KLF6 KLF7 KLF8 KLF9 KLHDC1 KLHDC10 KLHDC2 KLHDC3 KLHDC4 KLHDC7A KLHDC7B KLHDC8A KLHL42

Column: DataSheet3.pdf-186-KLHDC8B
Genes (47): KLHDC9 KLHL1 KLHL10 KLHL11 KLHL12 KLHL13 KLHL14 KLHL15 KLHL17 KLHL18 KLHL2 KLHL21 KLHL22 KLHL23 KLHL24 KLHL25 KLHL26 KLHL28 KLHL29 KLHL3 KLHL30 KLHL31 KLHL32 KLHL33 KLHL34 KLHL35 KLHL36 KLHL38 KLHL4 KLHL41 KLHL42 KLHL5 KLHL6 KLHL7 KLHL8 KLHL9 KLK1 KLK10 KLK11 KLK12 KLK13 KLK14 KLK15 KLK2 KLK3 KLK4 KLK5

Column: DataSheet3.pdf-187-KLK6
Genes (46): KLK7 KLKB1 KLRC1 KLRC2 KLRD1 KLRF2 KLRG1 KLRG2 KLRK1 KMO KMT2A KMT2B KMT2C KMT2D KMT2E KNCN KNDC1 KNOP1 KNSTRN KNTC1 KPNA1 KPNA2 KPNA3 KPNA4 KPNA5 KPNA6 KPNA7 KPNB1 KPRP KPTN KRABD1 KRABD2 KRABD3 KRABD4 KRAS KRCC1 KREMEN1 KREMEN2 KRI1 KRIT1 KRR1 KRT1 KRT12 KRT13 PPP1R21 PRSS54

Column: DataSheet3.pdf-188-KRT14
Genes (47): KRT16 KRT17 KRT18 KRT19 KRT20 KRT222 KRT25 KRT26 KRT27 KRT28 KRT31 KRT32 KRT33A KRT33B KRT34 KRT36 KRT37 KRT38 KRT39 KRT4 KRT40 KRT6A KRT7 KRT71 KRT72 KRT74 KRT76 KRT77 KRT78 KRT79 KRT8 KRT80 KRT81 KRT82 KRT83 KRT84 KRT85 KRT86 KRT9 KRTAP1-1 KRTAP1-4 KRTAP1-5 KRTAP10-1 KRTAP10-11 KRTAP10-12 KRTAP10-2 KRTAP10-3

Column: DataSheet3.pdf-189-KRTAP10-4
Genes (49): KRTAP10-5 KRTAP10-6 KRTAP10-9 KRTAP11-1 KRTAP12-2 KRTAP12-3 KRTAP13-2 KRTAP13-3 KRTAP13-4 KRTAP17-1 KRTAP19-2 KRTAP19-3 KRTAP19-5 KRTAP19-8 KRTAP2-1 KRTAP2-2 KRTAP20-4 KRTAP21-2 KRTAP21-3 KRTAP23-1 KRTAP24-1 KRTAP25-1 KRTAP27-1 KRTAP29-1 KRTAP3-1 KRTAP3-3 KRTAP4-12 KRTAP4-3 KRTAP4-5 KRTAP4-6 KRTAP4-7 KRTAP4-9 KRTAP5-10 KRTAP5-2 KRTAP5-3 KRTAP5-8 KRTAP6-2 KRTAP6-3 KRTAP7-1 KRTAP9-1 KRTAP9-2 KRTAP9-4 KRTAP9-9 KRTCAP3 KRTDAP KSR1 KSR2 KTI12 POGLUT1

Column: DataSheet3.pdf-190-KTN1
Genes (41): AFG1L KXD1 KY KYNU L1CAM L1TD1 L2HGDH L3MBTL1 L3MBTL2 L3MBTL3 L3MBTL4 LACC1 LACRT LACTB LACTB2 LAD1 LAG3 LAGE3 LAIR1 LAIR2 LAMA1 LAMA2 LAMA3 LAMA4 LAMA5 LAMB1 LAMB2 LAMB3 LAMB4 LAMC1 LAMC2 LAMC3 LAMP1 LAMP2 LAMP3 LAMP5 LAMTOR1 LAMTOR3 LANCL1 LANCL2 LANCL3

Column: DataSheet3.pdf-191-LAP3
Genes (46): CERS2 CERS3 CERS4 CERS5 CERS6 LAPTM4A LAPTM4B LAPTM5 LARGE1 LARP1 LARP1B LARP4 LARP4B LARP6 LARP7 LARS2 LAS1L LASP1 LAT LAT2 LATS1 LATS2 LAX1 LAYN LBH LBHD1 LBP LBR LBX1 LBX2 LCA5 LCA5L LCE1A LCE1B LCE1E LCE1F LCE2B LCE2D LCE3A LCE3E LCE4A LCE5A LCK LCLAT1 LCMT1 SKOR1

Column: DataSheet3.pdf-192-LCMT1-AS1
Genes (46): CNMD LCMT2 LCN1 LCN10 LCN12 LCN15 LCN6 LCN8 LCN9 LCNL1 LCOR LCORL LCP1 LCP2 LCT LCTL LDAH LDB1 LDB2 LDB3 LDHA LDHAL6A LDHAL6B LDHB LDHC LDHD LDLR LDLRAD1 LDLRAD2 LDLRAD3 LDLRAD4 LDLRAP1 LDOC1 LEAP2 LECT2 LEF1 LEFTY1 LEFTY2 LEKR1 LELP1 LEMD1 LEMD2 LEMD3 LENG1 LENG8 RTL6

Column: DataSheet3.pdf-193-LENG9
Genes (46): LEO1 LEP LEPR LEPROT LEPROTL1 LETM1 LETM2 LETMD1 LEUTX LFNG LGALS1 LGALS12 LGALS13 LGALS14 LGALS16 LGALS3 LGALS3BP LGALS4 LGALS7 LGALS8 LGALS9 LGI1 LGI2 LGI3 LGI4 LGMN LGR4 LGR5 LGR6 LGSN LHB LHCGR LHFPL1 LHFPL2 LHFPL3 LHFPL4 LHFPL5 LHFPL6 LHPP LHX1 LHX2 LHX3 LHX4 P3H1 P3H2 P3H3

Column: DataSheet3.pdf-194-LHX5
Genes (38): BRD3OS LHX6 LHX8 LHX9 LIAS LIF LIFR LIG1 LIG3 LIG4 LILRA1 LILRA2 LILRA3 LILRA4 LILRB1 LILRB2 LILRB3 LILRB4 LILRB5 LIM2 LIMA1 LIMCH1 LIMD1 LIMD2 LIME1 LIMK1 LIMK2 LIMS1 LIMS2 LIN28A LIN28B LIN37 LIN52 LIN54 LIN7A LIN7B LIN7C LIN9

Column: DataSheet3.pdf-205-Unnamed_0
Genes (32): LINGO1 LINGO2 LINGO3 LINGO4 LINS1 LIPA LIPC LIPE LIPF LIPG LIPH LIPI LIPK LIPN LIPT1 LIPT2 LITAF LIX1 LIX1L LKAAEAR1 LLGL1 LLGL2 LLPH LMAN1 LMAN1L LMAN2 LMAN2L LMBR1 LMBR1L LMBRD1 LMBRD2 LMCD1

Column: DataSheet3.pdf-230-LPHN1
Genes (45): ADGRL2 ADGRL3 IRAG2 LPIN1 LPIN2 LPIN3 LPL LPO LPP LPXN LRAT LRBA LRCH1 LRCH2 LRCH3 LRCH4 LRCOL1 LRFN1 LRFN2 LRFN3 LRFN5 LRG1 LRGUK LRIG1 LRIG2 LRIG3 LRIT1 LRIT2 LRIT3 LRP1 LRP10 LRP11 LRP12 LRP1B LRP2 LRP2BP LRP3 LRP4 LRP5 PIDD1 PLPPR1 PLPPR2 PLPPR3 PLPPR4 PLPPR5

Column: DataSheet3.pdf-231-LRP6
Genes (44): CARMIL1 CARMIL3 DRC3 LRP8 LRPAP1 LRPPRC LRR1 LRRC1 LRRC10 LRRC10B LRRC14 LRRC14B LRRC15 LRRC17 LRRC18 LRRC2 LRRC20 LRRC23 LRRC24 LRRC25 LRRC26 LRRC27 LRRC28 LRRC3 LRRC30 LRRC31 LRRC32 LRRC34 LRRC36 LRRC37A3 LRRC37B LRRC38 LRRC39 LRRC3B LRRC3C LRRC4 LRRC40 LRRC41 LRRC42 LRRC43 LRRC45 LRRC47 LRRC49 NRROS

Column: DataSheet3.pdf-232-LRRC4B
Genes (48): DNAAF1 DNAAF11 LRRC4C LRRC55 LRRC56 LRRC57 LRRC58 LRRC59 LRRC61 LRRC63 LRRC69 LRRC7 LRRC71 LRRC72 LRRC73 LRRC74A LRRC74B LRRC75A LRRC8A LRRC8B LRRC8C LRRC8D LRRC8E LRRC9 LRRCC1 LRRFIP1 LRRFIP2 LRRIQ1 LRRIQ4 LRRK1 LRRK2 LRRN1 LRRN2 LRRN3 LRRN4 LRRN4CL LRRTM1 LRRTM2 LRRTM3 LRRTM4 LRSAM1 LRTM1 LRTM2 LRTOMT LRWD1 LSAMP LSG1 PPP1R42

Column: DataSheet3.pdf-233-LSM1
Genes (45): LSM10 LSM11 LSM12 LSM14A LSM14B LSM2 LSM3 LSM4 LSM5 LSM6 LSM7 LSP1 LSR LSS LST1 LTA LTA4H LTB LTB4R LTB4R2 LTBP1 LTBP2 LTBP3 LTBP4 LTBR LTF LTK LTN1 LTV1 LUC7L LUC7L3 LUM LURAP1L LUZP1 LUZP2 LUZP4 LVRN LXN LY6D LY6E LY6G5B LY6G5C LY6G6D LY6G6F LY6H

Column: DataSheet3.pdf-234-LY6K
Genes (46): CFAP91 ETFRF1 LY75 LY75-CD302 LY86 LY9 LY96 LYG1 LYG2 LYL1 LYN LYNX1 LYPD1 LYPD2 LYPD3 LYPD4 LYPD5 LYPD6 LYPD6B LYPD8 LYPLA1 LYPLA2 LYPLAL1 LYRM1 LYRM2 LYRM4 LYRM7 LYRM9 LYSMD1 LYSMD2 LYSMD4 LYST LYVE1 LYZL1 LYZL2 LYZL4 LYZL6 LZIC LZTFL1 LZTR1 LZTS1 LZTS2 LZTS3 M1AP M6PR MAB21L1

Column: DataSheet3.pdf-235-MAB21L2
Genes (45): MAB21L3 MACC1 MACF1 MACROD1 MACROD2 MAD1L1 MAD2L1 MAD2L1BP MAD2L2 MADCAM1 MADD MAEA MAEL MAF MAF1 MAFA MAFB MAFF MAFG MAFK MAG MAGEA1 MAGEA10 MAGEA4 MAGEA8 MAGEB1 MAGEB10 MAGEB16 MAGEB17 MAGEB2 MAGEB3 MAGEB6 MAGEC1 MAGEC3 MAGED1 MAGED2 MAGEE1 MAGEF1 MAGEH1 MAGEL2 MAGI1 MAGI2 MAGI3 MAGIX MAGOH

Column: DataSheet3.pdf-236-MAGOHB
Genes (47): MAGT1 MAK MAK16 MAL MAL2 MALL MALRD1 MALSU1 MALT1 MAMDC2 MAMDC4 MAML1 MAML2 MAML3 MAMLD1 MAMSTR MAN1A1 MAN1A2 MAN1B1 MAN1C1 MAN2A1 MAN2A2 MAN2B1 MAN2B2 MAN2C1 MANBA MANBAL MANEAL MANF MANSC1 MANSC4 MAOA MAOB MAP1A MAP1B MAP1LC3A MAP1LC3B MAP1LC3B2 MAP1LC3C MAP1S MAP2 MAP2K1 MAP2K2 MAP2K3 MAP2K4 MAP2K5 METAP1D

Column: DataSheet3.pdf-237-MAP2K6
Genes (48): MAP2K7 MAP3K1 MAP3K10 MAP3K11 MAP3K12 MAP3K13 MAP3K14 MAP3K15 MAP3K19 MAP3K2 MAP3K3 MAP3K4 MAP3K5 MAP3K6 MAP3K7 MAP3K7CL MAP3K8 MAP3K9 MAP4 MAP4K1 MAP4K2 MAP4K3 MAP4K4 MAP4K5 MAP6 MAP6D1 MAP7 MAP7D1 MAP7D2 MAP7D3 MAP9 MAPK1 MAPK10 MAPK11 MAPK12 MAPK13 MAPK14 MAPK15 MAPK1IP1L MAPK3 MAPK4 MAPK6 MAPK7 MAPK8 MAPK8IP1 TAB1 TAB2 TAB3

Column: DataSheet3.pdf-238-MAPK8IP2
Genes (33): MAPK8IP3 MAPK9 MAPKAP1 MAPKAPK2 MAPKAPK3 MAPKAPK5 MAPKBP1 MAPRE1 MAPRE2 MAPRE3 MAPT MARCKS MARCKSL1 MARCO MARK1 MARK2 MARK3 MARK4 MARS2 MARVELD2 MARVELD3 MAS1L MASP1 MASP2 MAST1 MAST2 MAST3 MAST4 MASTL MAT1A MAT2A MAT2B MATK

Column: DataSheet3.pdf-239-MATN1
Genes (48): MATN2 MATN3 MATN4 MATR3 MAU2 MAVS MAX MAZ MB MB21D2 MBD1 MBD2 MBD3 MBD4 MBD5 MBD6 MBIP MBL2 MBLAC1 MBLAC2 MBNL1 MBNL2 MBNL3 MBOAT1 MBOAT2 MBOAT7 MBP MBTD1 MBTPS1 MC1R MC2R MC3R MC4R MC5R MCAM MCAT MCC MCCC1 MCCC2 MCCD1 MCEE MCEMP1 MCF2 MCF2L MCF2L2 SLC25A51 SLC25A52 SLC25A53

Column: DataSheet3.pdf-240-MCFD2
Genes (45): MCHR1 MCHR2 MCIDAS MCL1 MCM10 MCM2 MCM3 MCM3AP MCM4 MCM5 MCM6 MCM7 MCM8 MCM9 MCMBP MCOLN1 MCOLN2 MCOLN3 MCPH1 MCRS1 MCTP1 MCTP2 MCTS1 MCU MCUR1 MDC1 MDFI MDFIC MDGA1 MDGA2 MDH1 MDH1B MDH2 MDK MDM2 MDM4 MDN1 MDP1 ME1 ME2 ME3 MEA1 MEAF6 MECOM SAXO6

Column: DataSheet3.pdf-241-MECP2
Genes (44): BORCS8 MECR MED1 MED10 MED11 MED12 MED12L MED13 MED13L MED14 MED15 MED16 MED17 MED18 MED19 MED20 MED21 MED22 MED23 MED24 MED25 MED26 MED27 MED28 MED29 MED30 MED31 MED6 MED7 MED8 MED9 MEDAG MEF2A MEF2B MEF2C MEF2D MEFV MEGF10 MEGF11 MEGF6 MEGF8 MEGF9 MEI1 MEI4

Column: DataSheet3.pdf-242-MEIG1
Genes (42): EEF1AKMT2 EEF1AKMT3 ETFBKMT MEIKIN MEIS1 MEIS2 MEIS3 MELK MEMO1 MEN1 MEOX1 MEOX2 MEP1A MEP1B MEPCE MEPE MERTK MESD MESP1 MESP2 MEST MET METAP1 METAP1D METAP2 METRN METRNL METTL1 METTL13 METTL14 METTL15 METTL16 METTL17 METTL21A METTL21C METTL22 METTL25 METTL2A METTL2B METTL3 NTMT2 TLNRD1

Column: DataSheet3.pdf-243-METTL4
Genes (48): MELTF METTL5 METTL6 METTL8 METTL9 MEX3A MEX3B MEX3C MEX3D MFAP1 MFAP2 MFAP3 MFAP3L MFAP4 MFAP5 MFF MFGE8 MFHAS1 MFN1 MFN2 MFNG MFSD1 MFSD11 MFSD2A MFSD2B MFSD6 MFSD6L MFSD8 MGA MGAM MGAM2 MGARP MGAT1 MGAT3 MGAT4A MGAT4B MGAT4C MGAT4D MGAT5 MGAT5B SLC33A2 SLC49A3 SLC60A1 SLC61A1 SLC67A2 SLC75A1 TMT1A TMT1B

Column: DataSheet3.pdf-244-MGC12982
Genes (25): LINC02210-CRHR1 MGLL MGMT MGP MGRN1 MGST1 MGST2 MGST3 MIA MIA3 MIB1 MIB2 MICA MICAL1 MICAL2 MICAL3 MICALL1 MICALL2 MICB MICU1 MICU2 MICU3 MID1 MID1IP1 OGA

Column: DataSheet3.pdf-254-MIR941-1
Genes (33): CENPU KMT2A KMT2C KMT2E MIS12 MIS18A MIS18BP1 MISP MITD1 MITF MIXL1 MKKS MKLN1 MKNK1 MKNK2 MKRN1 MKRN2 MKRN2OS MKRN3 MKS1 MKX MLANA MLC1 MLEC MLF1 MLF2 MLH1 MLH3 MLIP MLKL MRTFA MRTFB NIFK

Column: DataSheet3.pdf-255-MLLT1
Genes (47): AFDN MLLT10 MLLT11 MLLT3 MLLT6 MLN MLNR MLPH MLST8 MLX MLXIP MLXIPL MLYCD MMAA MMAB MMACHC MMADHC MMD MMD2 MME MMEL1 MMGT1 MMP1 MMP10 MMP11 MMP12 MMP13 MMP14 MMP15 MMP16 MMP17 MMP19 MMP2 MMP20 MMP21 MMP23B MMP24 MMP24OS MMP25 MMP26 MMP27 MMP28 MMP3 MMP7 MMP9 MMRN1 MMRN2

Column: DataSheet3.pdf-256-MMS19
Genes (46): MN1 MNAT1 MND1 MNDA MNS1 MNT MNX1 MOB1B MOB2 MOB3A MOB3B MOB3C MOB4 MOBP MOCOS MOCS1 MOCS2 MOG MOGAT1 MOGAT2 MOGAT3 MOGS MOK MON1A MON1B MON2 MORC1 MORC2 MORC3 MORC4 MORF4L1 MORF4L2 MORN1 MORN2 MORN3 MORN4 MORN5 MOS MOSPD1 MOSPD2 MOSPD3 MOV10 MOV10L1 MTARC1 MTARC2 WDR83

Column: DataSheet3.pdf-257-MOXD1
Genes (45): MPDU1 MPDZ MPEG1 MPG MPHOSPH10 MPHOSPH6 MPHOSPH8 MPHOSPH9 MPI MPL MPND MPO MPP1 MPP2 MPP3 MPP4 MPP7 MPPE1 MPPED1 MPPED2 MPRIP MPST MPV17 MPV17L MPV17L2 MPZL1 MPZL3 MR1 MRAP MRAP2 MRAS MRC1 MRC2 MRE11 MREG MRFAP1 MRGPRE MRGPRF MRGPRG MRGPRX1 MRGPRX3 MRI1 MRM1 MRO PALS1

Column: DataSheet3.pdf-258-MROH1
Genes (46): MROH2A MROH2B MROH5 MROH6 MROH7 MROH8 MROH9 MRPL1 MRPL10 MRPL11 MRPL12 MRPL13 MRPL15 MRPL16 MRPL17 MRPL18 MRPL19 MRPL20 MRPL21 MRPL22 MRPL23 MRPL24 MRPL28 MRPL3 MRPL30 MRPL32 MRPL33 MRPL35 MRPL37 MRPL38 MRPL39 MRPL4 MRPL42 MRPL43 MRPL44 MRPL45 MRPL46 MRPL48 MRPL49 MRPL50 MRPL51 MRPL52 MRPL54 MRPL55 MRPL57 MRPS10

Column: DataSheet3.pdf-259-MRPS11
Genes (46): IRAG1 KGD4 MRPS12 MRPS15 MRPS16 MRPS17 MRPS18A MRPS18B MRPS18C MRPS21 MRPS22 MRPS23 MRPS25 MRPS26 MRPS27 MRPS28 MRPS30 MRPS31 MRPS33 MRPS34 MRPS35 MRPS5 MRPS6 MRPS7 MRPS9 MRRF MRS2 MRTO4 MS4A1 MS4A10 MS4A12 MS4A13 MS4A14 MS4A15 MS4A18 MS4A2 MS4A3 MS4A4A MS4A5 MS4A6A MS4A6E MS4A7 MS4A8 MSANTD1 MSANTD2 MSANTD3

Column: DataSheet3.pdf-260-MSANTD4
Genes (39): MSC MSH2 MSH3 MSH4 MSH5 MSH6 MSI1 MSI2 MSL1 MSL2 MSL3 MSLN MSMB MSN MSR1 MSRA MSRB2 MSRB3 MST1 MST1R MSTO1 MSX1 MSX2 MT1A MT1F MT1G MT1HL1 MT1M MT1X MT2A MT3 MT4 MTA1 MTA2 MTA3 MTAP MTBP MTCH1 STK26

Column: DataSheet3.pdf-261-MTCH2
Genes (43): CMC4 FAN1 MTCL1 MTDH MTERF1 MTERF2 MTERF3 MTERF4 MTF1 MTF2 MTFMT MTFR1 MTFR1L MTFR2 MTG1 MTG2 MTHFD1 MTHFD1L MTHFD2 MTHFD2L MTHFR MTHFS MTHFSD MTIF2 MTIF3 MTM1 MTMR1 MTMR10 MTMR11 MTMR12 MTMR14 MTMR2 MTMR3 MTMR4 MTMR6 MTMR7 MTMR8 MTMR9 MTNR1A MTNR1B MTO1 MTOR TESMIN

Column: DataSheet3.pdf-262-MTP18
Genes (43): AP5M1 CAVIN4 CDHR5 MTPAP MTPN MTR MTRF1 MTRR MTSS1 MTSS2 MTTP MTURN MTUS1 MTUS2 MTX1 MTX2 MTX3 MUC1 MUC12 MUC13 MUC15 MUC16 MUC17 MUC19 MUC2 MUC20 MUC21 MUC22 MUC3A MUC4 MUC5B MUC6 MUC7 MUCL1 MUL1 MUS81 MUSK MUSTN1 MUTYH MVB12A MVB12B MVD PWWP3B

Column: DataSheet3.pdf-263-MVK
Genes (45): COPS9 MVP MX1 MX2 MXD1 MXD3 MXD4 MXI1 MXRA5 MXRA7 MXRA8 MYADM MYADML2 MYB MYBBP1A MYBL1 MYBL2 MYBPC1 MYBPC2 MYBPC3 MYBPH MYBPHL MYC MYCBP MYCBP2 MYCBPAP MYCL MYCN MYD88 MYEF2 MYEOV MYF6 MYH1 MYH10 MYH11 MYH13 MYH14 MYH15 MYH2 MYH3 MYH4 MYH6 MYH7 MYH7B MYH9

Column: DataSheet3.pdf-264-MYL1
Genes (47): MYL10 MYL11 MYL12A MYL12B MYL2 MYL3 MYL4 MYL5 MYL6 MYL6B MYL7 MYL9 MYLIP MYLK MYLK2 MYLK3 MYLK4 MYNN MYO10 MYO15A MYO15B MYO16 MYO18A MYO18B MYO19 MYO1A MYO1B MYO1C MYO1D MYO1E MYO1F MYO1G MYO1H MYO3A MYO3B MYO5A MYO5B MYO5C MYO6 MYO7A MYO7B MYO9A MYO9B MYOCD MYOD1 MYOF MYOG

Column: DataSheet3.pdf-265-MYOM1
Genes (46): EEF1AKMT1 HEMK2 KAT6A KAT6B KAT7 KAT8 MYOM2 MYOM3 MYOT MYOZ1 MYOZ2 MYOZ3 MYPN MYPOP MYRF MYRFL MYRIP MYSM1 MYT1 MYT1L MZF1 N4BP1 N4BP2 N4BP2L1 N4BP2L2 N4BP3 NAA10 NAA11 NAA15 NAA16 NAA20 NAA25 NAA30 NAA35 NAA38 NAA40 NAA50 NAA60 NAALAD2 NAALADL1 NAALADL2 NAB1 NAB2 NABP1 NABP2 NACA

Column: DataSheet3.pdf-266-NACA2
Genes (43): CIAO3 ICE2 NAA60 NACAD NACC1 NACC2 NADK NADK2 NADSYN1 NAE1 NAF1 NAGA NAGK NAGLU NAGPA NAGS NAIF1 NAIP NALCN NAMPT NANOG NANOS1 NANOS2 NANOS3 NANP NANS NAP1L1 NAP1L2 NAP1L4 NAP1L5 NAPA NAPB NAPEPLD NAPG NAPSA NARF NARS1 NARS2 NASP NAT1 NAT10 NAT14 RAB34

Column: DataSheet3.pdf-267-NAT16
Genes (40): ASPNAT NAT2 NAT8 NATD1 NAV1 NAV2 NAV3 NBAS NBEA NBEAL1 NBEAL2 NBL1 NBN NBPF1 NBPF10 NBPF15 NBPF20 NBPF3 NBPF4 NBPF8 NBR1 NCALD NCAM1 NCAM2 NCAN NCAPD2 NCAPD3 NCAPG2 NCAPH NCAPH2 NCBP2 NCCRP1 NCDN NCEH1 NCF2 NCF4 NCK1 NCK2 NCKAP1 NCKAP1L

Column: DataSheet3.pdf-269-NDE1
Genes (47): COXFA4 COXFA4L2 NDEL1 NDFIP1 NDFIP2 NDNF NDOR1 NDP NDRG1 NDRG2 NDRG3 NDRG4 NDST1 NDST2 NDST3 NDST4 NDUFA10 NDUFA11 NDUFA12 NDUFA13 NDUFA2 NDUFA3 NDUFA5 NDUFA6 NDUFA7 NDUFA8 NDUFA9 NDUFAB1 NDUFAF1 NDUFAF2 NDUFAF3 NDUFAF4 NDUFAF5 NDUFAF6 NDUFAF7 NDUFB10 NDUFB11 NDUFB2 NDUFB3 NDUFB4 NDUFB5 NDUFB6 NDUFB7 NDUFB8 NDUFB9 NDUFC1 NSMCE3

Column: DataSheet3.pdf-270-NDUFC2
Genes (46): NDUFC2-KCTD14 NDUFS1 NDUFS2 NDUFS4 NDUFS5 NDUFS6 NDUFS7 NDUFS8 NDUFV1 NDUFV2 NDUFV3 NEB NEBL NECAB1 NECAB2 NECAB3 NECAP1 NECAP2 NEDD1 NEDD4 NEDD4L NEDD8 NEDD9 NEFH NEFL NEFM NEGR1 NEIL1 NEIL2 NEIL3 NEK1 NEK10 NEK11 NEK3 NEK4 NEK5 NEK6 NEK7 NEK9 NELFA NELFCD NELL1 NELL2 NEMF NEMP1 NSMF

Column: DataSheet3.pdf-271-NEMP2
Genes (44): NENF NEO1 NES NET1 NETO1 NETO2 NEU1 NEU2 NEU3 NEU4 NEURL1 NEURL1B NEURL3 NEURL4 NEUROD1 NEUROD2 NEUROD4 NEUROD6 NEUROG1 NEUROG2 NEUROG3 NEXN NF1 NF2 NFAM1 NFASC NFAT5 NFATC1 NFATC2 NFATC2IP NFATC3 NFATC4 NFE2 NFE2L1 NFE2L2 NFE2L3 NFIA NFIB NFIC NFIL3 NFIX NFKB1 NFKB2 NFKBIA

Column: DataSheet3.pdf-272-NFKBIB
Genes (45): BEX3 NFKBID NFKBIL1 NFKBIZ NFRKB NFS1 NFU1 NFX1 NFXL1 NFYA NFYB NFYC NGB NGDN NGEF NGF NGFR NGLY1 NGRN NHEJ1 NHLH1 NHLH2 NHLRC1 NHLRC2 NHLRC3 NHLRC4 NHP2 NHS NHSL1 NHSL2 NICN1 NID1 NID2 NIF3L1 NIM1K NIN NINJ1 NINJ2 NINL NIP7 NIPA1 NIPAL2 SLC9B1 SNU13 TONSL

Column: DataSheet3.pdf-273-NIPAL3
Genes (46): NIPAL4 NIPBL NIPSNAP1 NIPSNAP3A NIPSNAP3B NISCH NIT1 NIT2 NKAIN1 NKAIN2 NKAIN3 NKAIN4 NKAP NKAPL NKD1 NKD2 NKG7 NKIRAS1 NKIRAS2 NKPD1 NKRF NKTR NKX1-1 NKX1-2 NKX2-1 NKX2-2 NKX2-3 NKX2-4 NKX2-5 NKX2-6 NKX2-8 NKX3-1 NKX3-2 NKX6-1 NKX6-2 NKX6-3 NLE1 NLGN1 NLGN2 NLGN3 NLGN4X NLGN4Y NLK NLN NLRC3 NLRC5

Column: DataSheet3.pdf-274-NLRP1
Genes (49): NLRP10 NLRP11 NLRP12 NLRP14 NLRP2 NLRP3 NLRP4 NLRP5 NLRP6 NLRP7 NLRP8 NLRP9 NLRX1 NMB NMBR NMD3 NME1 NME2 NME3 NME4 NME5 NME7 NME8 NME9 NMI NMNAT1 NMNAT2 NMNAT3 NMRAL1 NMRK1 NMRK2 NMS NMT1 NMT2 NMU NMUR1 NMUR2 NNMT NNT NOB1 NOBOX NOC2L NOC3L NOC4L NOCT NOD1 NOD2 NODAL NOG

Column: DataSheet3.pdf-275-NOL10
Genes (47): NOL11 NOL12 NOL3 NOL4 NOL4L NOL6 NOL7 NOL8 NOL9 NOLC1 NOM1 NOMO1 NOMO3 NONO NOP10 NOP14 NOP16 NOP2 NOP56 NOP58 NOP9 NOS1 NOS1AP NOS2 NOS3 NOSIP NOSTRIN NOTCH1 NOTCH2 NOTCH3 NOTCH4 NOTO NOTUM NOVA1 NOVA2 NOX1 NOX3 NOX4 NOX5 NOXA1 NOXO1 NPAP1 NPAS1 NPAS2 NPAS3 NPAS4 NPAT

Column: DataSheet3.pdf-276-NPB
Genes (45): NPBWR1 NPBWR2 NPC1 NPC1L1 NPC2 NPDC1 NPEPL1 NPEPPS NPFF NPFFR1 NPFFR2 NPHP1 NPHP3 NPHP4 NPHS1 NPHS2 NPIPB8 NPIPB9 NPL NPLOC4 NPM1 NPM2 NPM3 NPNT NPPA NPPB NPPC NPR1 NPR2 NPR3 NPRL3 NPS NPSR1 NPTN NPTX1 NPTX2 NPTXR NPVF NPW NPY NPY1R NPY2R NPY5R NQO1 NQO2

Column: DataSheet3.pdf-277-NR0B1
Genes (44): NR0B2 NR1D1 NR1D2 NR1H3 NR1H4 NR1I2 NR1I3 NR2C1 NR2C2 NR2C2AP NR2E1 NR2E3 NR2F1 NR2F2 NR2F6 NR3C1 NR3C2 NR4A1 NR4A2 NR4A3 NR5A1 NR5A2 NR6A1 NRAP NRARP NRAS NRBF2 NRBP1 NRBP2 NRCAM NRDC NRDE2 NREP NRF1 NRG1 NRG2 NRG3 NRG4 NRGN NRIP1 NRIP2 NRIP3 NRL NRM

Column: DataSheet3.pdf-278-NRN1
Genes (45): NRN1L NRP1 NRP2 NRROS NRSN1 NRSN2 NRTN NRXN1 NRXN2 NRXN3 NSA2 NSD1 NSDHL NSF NSFL1C NSG1 NSMAF NSMCE1 NSMCE2 NSMCE4A NSUN2 NSUN3 NSUN4 NSUN5 NSUN6 NSUN7 NT5C NT5C1A NT5C1B NT5C1B-RDH14 NT5C2 NT5C3A NT5C3B NT5DC1 NT5DC2 NT5DC3 NT5E NT5M NTAN1 NTF3 NTHL1 NTM NTN1 NTN4 NTN5

Column: DataSheet3.pdf-279-NTNG1
Genes (45): NTNG2 NTPCR NTRK1 NTRK2 NTRK3 NTSR1 NTSR2 NUAK1 NUAK2 NUB1 NUBP1 NUBP2 NUBPL NUCB1 NUCKS1 NUDC NUDCD1 NUDCD2 NUDCD3 NUDT1 NUDT10 NUDT12 NUDT13 NUDT14 NUDT15 NUDT16 NUDT16L1 NUDT17 NUDT18 NUDT2 NUDT22 NUDT3 NUDT4 NUDT5 NUDT6 NUDT7 NUDT8 NUDT9 NUF2 NUFIP1 NUFIP2 NUGGC NUMA1 NUMB NUMBL

Column: DataSheet3.pdf-280-NUP107
Genes (45): NUP133 NUP153 NUP155 NUP160 NUP205 NUP210 NUP210L NUP214 NUP35 NUP37 NUP42 NUP43 NUP50 NUP54 NUP58 NUP62 NUP62CL NUP85 NUP88 NUP93 NUP98 NUPR1 NUS1 NUSAP1 NUTF2 NUTM2F NVL NWD1 NWD2 NXF1 NXF2 NXF3 NXN NXNL1 NXNL2 NXPE1 NXPE2 NXPE3 NXPE4 NXPH1 NXPH2 NXPH3 NXPH4 NXT1 NXT2

Column: DataSheet3.pdf-281-NYAP1
Genes (47): CIMAP1A CIMAP1C CIMAP1D NABP1 NABP2 NYAP2 NYNRIN NYX OAF OARD1 OAS1 OAS2 OAS3 OASL OAT OAZ1 OAZ2 OAZ3 OBP2A OBP2B OBSCN OBSL1 OC90 OCA2 OCEL1 OCIAD1 OCIAD2 OCLN OCM OCM2 OCRL OCSTAMP ODAM ODC1 ODF1 ODF2 ODF2L ODF4 OFD1 OGDH OGDHL OGFOD1 OGFOD2 STN1 TENM1 TENM2 TENM4

Column: DataSheet3.pdf-282-OGFOD3
Genes (46): OGFR OGFRL1 OGG1 OGT OIP5 OIT3 OLA1 OLAH OLFM1 OLFM2 OLFM3 OLFM4 OLFML1 OLFML2A OLFML2B OLFML3 OLIG1 OLIG2 OLIG3 OLR1 OMA1 OMP ONECUT1 ONECUT2 ONECUT3 OOEP OOSP1 OOSP2 OPA1 OPA3 OPALIN OPCML OPHN1 OPLAH OPN1LW OPN1SW OPN3 OPN4 OPN5 OPRD1 OPRK1 OPRL1 OPRM1 OPTC OPTN OR10A2

Column: DataSheet3.pdf-283-OR10A3
Genes (47): OR10AD1 OR10AG1 OR10C1 OR10G2 OR10G4 OR10G8 OR10H1 OR10H2 OR10H5 OR10J1 OR10J5 OR10K1 OR10K2 OR10Q1 OR10S1 OR10T2 OR10V1 OR10W1 OR10X1 OR10Z1 OR11A1 OR11G2 OR11H12 OR11H6 OR11L1 OR12D2 OR12D3 OR13A1 OR13C2 OR13C3 OR13C9 OR13D1 OR13J1 OR14J1 OR1A1 OR1A2 OR1B1 OR1C1 OR1E2 OR1F1 OR1G1 OR1I1 OR1J1 OR1J4 OR1L1 OR1L3 OR1N1

Column: DataSheet3.pdf-284-OR1N2
Genes (46): OR1S2 OR2A2 OR2A5 OR2AG1 OR2AP1 OR2B11 OR2C1 OR2C3 OR2F1 OR2F2 OR2G3 OR2G6 OR2H1 OR2H2 OR2J3 OR2L13 OR2L3 OR2L5 OR2L8 OR2M2 OR2M3 OR2M4 OR2M5 OR2M7 OR2T10 OR2T27 OR2T33 OR2T35 OR2T4 OR2T6 OR2T8 OR2V1 OR2W1 OR2Y1 OR3A1 OR3A2 OR4A15 OR4A16 OR4A47 OR4B1 OR4C11 OR4C12 OR4C15 OR4C3 OR4D1 OR4D10

Column: DataSheet3.pdf-285-OR4D11
Genes (47): OR4D2 OR4D5 OR4D6 OR4D9 OR4F6 OR4K17 OR4L1 OR4M1 OR4M2 OR4N2 OR4S1 OR4S2 OR51A2 OR51A4 OR51B2 OR51B4 OR51B5 OR51B6 OR51D1 OR51E1 OR51E2 OR51F2 OR51G1 OR51G2 OR51I1 OR51L1 OR51Q1 OR51S1 OR51T1 OR51V1 OR52B2 OR52B4 OR52E8 OR52I1 OR52I2 OR52K1 OR52K2 OR52M1 OR52N1 OR52W1 OR56A1 OR56A3 OR56A4 OR56A5 OR5A2 OR5AN1 OR5AS1

Column: DataSheet3.pdf-286-OR5AU1
Genes (46): OR5B12 OR5B3 OR5C1 OR5D13 OR5D14 OR5D16 OR5F1 OR5H1 OR5H14 OR5H2 OR5H6 OR5I1 OR5K2 OR5L2 OR5M1 OR5M10 OR5M8 OR5P3 OR5T1 OR5T3 OR6A2 OR6B1 OR6B2 OR6B3 OR6C3 OR6C4 OR6C68 OR6C70 OR6C75 OR6C76 OR6F1 OR6K2 OR6K3 OR6K6 OR6N1 OR6P1 OR6S1 OR6T1 OR6V1 OR6X1 OR6Y1 OR7A17 OR7D2 OR7D4 OR7E24 OR8U3
